Paper: PMC9513030
Source: Rummagene, which extracts columns of genes from supplementary tables. Genes are given as human symbols even where the study used another organism, and not in the table's order.

Column: fbioe-10-994816.nxml--Gene
Caption: The sequences of the primers used are listed in **Table 1**  Primers used in the qRT-PCR assayGAPDHSOX9COL2A1AggrecanMMP13ADAMTS5
Genes (5): ADAMTS5 COL2A1 GAPDH MMP13 SOX9
